Paper: PMC5104516
Source: Rummagene, which extracts columns of genes from supplementary tables. Genes are given as human symbols even where the study used another organism, and not in the table's order.

Column: elife-19809-fig1-data1.xlsx-Screen_Summary-Primary_Screen
Caption: that modify the levels of both α-Syn and tau (Figure 1—figure supplement 1A–C and **Figure 1—source data 1**)  List of modifier genes identified in convergent screens.Genes screened as well as the individual Z-Scores for the average of triplicate readings are presented for each siRNA/cell line in adjacent columns. Top modifiers retrieved from the primary screens meeting criteria enumerated in Online Methods. Pink column depicts screen done in DsRed-IRES-α-Syn:EGFP cells and a blue column depicts screen done in DsRed-IRES-tau:EGFP cells. Overlapping hits between both screens are indicated in grey. Validation Results from Figure 1—figure supplement 2 summarized in the last columns with legend for color-coded significant changes presented at the bottom.DOI: http://dx.doi.org/10.7554/eLife.19809.004
Genes (857): AAK1, ABL1, ABL2, ACP1, ACP2, ACP3, ACP4, ACP5, ACP6, ACVR1, ACVR1B, ACVR1C, ACVR2A, ACVR2B, ACVRL1, ADCK1, ADCK2, ADCK5, ADK, ADPGK, AGK, AK1, AK3, AK4, AK5, AK7, AKT1, AKT2, AKT3, ALDH18A1, ALK, ALPG, ALPI, ALPK1, ALPK2, ALPK3, ALPL, ALPP, AMHR2, ANKK1, ARAF, ATM, ATR, AURKA, AURKB, AURKC, AXL, BCKDK, BCR, BLK, BMP2K, BMPR1A, BMPR1B, BMPR2, BMX, BPGM, BPNT1, BPNT2, BRAF, BRD2, BRD3, BRD4, BRDT, BRSK1, BRSK2, BTK, BUB1, BUB1B, CALM1, CALM2, CALM3, CAMK1, CAMK1D, CAMK1G, CAMK2A, CAMK2B, CAMK2D, CAMK2G, CAMK4, CAMKK1, CAMKK2, CAMKV, CASK, CCL2, CDC14A, CDC14B, CDC14C, CDC25A, CDC25B, CDC25C, CDC42BPA, CDC42BPB, CDC42BPG, CDC7, CDK1, CDK10, CDK11B, CDK12, CDK13, CDK14, CDK15, CDK16, CDK17, CDK18, CDK19, CDK2, CDK20, CDK4, CDK5, CDK6, CDK7, CDK8, CDK9, CDKL1, CDKL2, CDKL3, CDKL4, CDKL5, CDKN3, CERK, CERT1, CHEK1, CHEK2, CHKA, CHUK, CILK1, CILP, CIT, CKM, CKMT1B, CKMT2, CLK1, CLK2, CLK3, CLK4, CMPK1, COASY, COQ8B, CRKL, CSF1R, CSK, CSNK1A1, CSNK1A1L, CSNK1D, CSNK1E, CSNK1G1, CSNK1G2, CSNK1G3, CSNK2A1, CSNK2A2, CSTB, CTDP1, CTDSP1, CTDSP2, CTDSPL, DAPK1, DAPK2, DAPK3, DAPP1, DCLK1, DCLK2, DCLK3, DDR1, DDR2, DGKA, DGKB, DGKD, DGKE, DGKG, DGKH, DGKI, DGKQ, DGKZ, DGUOK, DLG1, DLG2, DLG3, DLG4, DMPK, DNAJC6, DOLPP1, DSTYK, DTYMK, DUSP1, DUSP10, DUSP11, DUSP12, DUSP14, DUSP15, DUSP16, DUSP18, DUSP19, DUSP2, DUSP21, DUSP22, DUSP23, DUSP26, DUSP29, DUSP3, DUSP4, DUSP5, DUSP6, DUSP7, DUSP8, DUSP9, DYRK1A, DYRK1B, DYRK2, DYRK3, DYRK4, EEF2K, EGFR, EIF2AK1, EIF2AK2, EIF2AK3, EIF2AK4, ENPP1, ENPP2, ENPP3, EPHA1, EPHA10, EPHA2, EPHA3, EPHA4, EPHA5, EPHA7, EPHA8, EPHB1, EPHB2, EPHB3, EPHB4, EPHB6, EPM2A, ERBB2, ERBB3, ERBB4, ERN1, ERN2, ETNK1, ETNK2, EXOSC10, EYA1, EYA2, EYA3, EYA4, FBP1, FBP2, FCSK, FER, FES, FGFR2, FGFR3, FGFR4, FGFRL1, FGR, FLT1, FLT3, FLT4, FN3K, FRK, FXN, FYN, G6PC1, GAK, GALK2, GCK, GK2, GNE, GRK1, GRK2, GRK3, GRK4, GRK5, GRK6, GRK7, GSK3A, GSK3B, GUCY2C, GUCY2D, GUCY2F, HACD1, HASPIN, HCK, HIPK1, HIPK2, HIPK3, HIPK4, HK1, HK2, HK3, HSPB8, HUNK, IGF1R, IGF2R, IKBKB, IKBKE, ILK, IMPA1, IMPA2, INPP1, INPP4A, INPP4B, INPP5A, INPP5B, INPP5D, INPP5E, INPP5F, INPP5J, INPPL1, INSR, INSRR, IP6K1, IP6K3, IPMK, IRAK1, IRAK2, IRAK3, IRAK4, ITK, ITPA, ITPK1, ITPKA, ITPKB, ITPKC, JAK1, JAK2, JAK3, KBTBD4, KDR, KHK, KIT, KSR1, KSR2, LATS1, LATS2, LCK, LHPP, LIMK1, LIMK2, LMTK1, LMTK2, LMTK3, LRRK1, LRRK2, LTK, LYN, MAGI1, MAGI3, MAK, MAP2K1, MAP2K2, MAP2K3, MAP2K4, MAP2K5, MAP2K6, MAP2K7, MAP3K1, MAP3K10, MAP3K11, MAP3K12, MAP3K13, MAP3K14, MAP3K15, MAP3K19, MAP3K2, MAP3K20, MAP3K21, MAP3K3, MAP3K4, MAP3K5, MAP3K6, MAP3K7, MAP3K8, MAP3K9, MAP4K1, MAP4K2, MAP4K3, MAP4K4, MAP4K5, MAPK1, MAPK10, MAPK11, MAPK12, MAPK13, MAPK14, MAPK3, MAPK4, MAPK6, MAPK7, MAPK8, MAPK9, MAPKAPK2, MAPKAPK3, MAPKAPK5, MARK1, MARK2, MARK3, MARK4, MAST1, MAST2, MAST3, MAST4, MASTL, MATK, MELK, MERTK, MET, MINK1, MINPP1, MKNK1, MKNK2, MLKL, MOK, MOS, MPP1, MPP2, MPP3, MST1R, MTM1, MTMR1, MTMR2, MTMR3, MTMR4, MTMR6, MTMR7, MTMR8, MTOR, MUSK, MVK, MYLK, MYLK2, MYLK3, MYLK4, MYO3A, MYO3B, NADK, NAGK, NAGS, NEK1, NEK10, NEK11, NEK2, NEK3, NEK4, NEK5, NEK6, NEK7, NEK8, NEK9, NIM1K, NLK, NME2, NME5, NME6, NME7, NPR1, NPR2, NRBP1, NRBP2, NRK, NTRK1, NTRK2, NTRK3, NUAK1, NUAK2, OCRL, OXSR1, PAK1, PAK2, PAK3, PAK4, PAK5, PAK6, PALD1, PANK1, PANK2, PANK3, PANK4, PASK, PBK, PDGFRA, PDGFRB, PDGFRL, PDIK1L, PDK1, PDK2, PDK3, PDK4, PDP1, PDP2, PDPK1, PDXK, PDXP, PEAK1, PFKFB1, PFKFB2, PFKFB3, PFKFB4, PFKL, PFKM, PFKP, PGK1, PGK2, PHKA1, PHKA2, PHKB, PHKG1, PHKG2, PHLPP1, PHLPP2, PHOSPHO1, PHPT1, PI4K2A, PI4K2B, PI4KA, PI4KB, PIK3C2A, PIK3C2B, PIK3C2G, PIK3C3, PIK3CA, PIK3CB, PIK3CD, PIK3CG, PIK3R4, PIKFYVE, PIM1, PIM2, PIM3, PINK1, PIP4K2A, PIP4K2B, PIP4K2C, PIP5K1B, PIP5K1C, PIP5KL1, PKDCC, PKLR, PKM, PKMYT1, PKN1, PKN2, PKN3, PLK1, PLK2, PLK3, PLK4, PLPP1, PLPP2, PLPP3, PMVK, PNKP, POMK, PPEF1, PPEF2, PPFIA1, PPFIA2, PPFIA3, PPFIA4, PPM1A, PPM1B, PPM1D, PPM1E, PPM1F, PPM1G, PPM1K, PPM1L, PPM1M, PPP1CB, PPP1CC, PPP1R10, PPP1R11, PPP1R12A, PPP1R12B, PPP1R12C, PPP1R13B, PPP1R14A, PPP1R14B, PPP1R14C, PPP1R14D, PPP1R15A, PPP1R15B, PPP1R16A, PPP1R16B, PPP1R1A, PPP1R1B, PPP1R1C, PPP1R2, PPP1R3A, PPP1R3B, PPP1R3C, PPP1R3D, PPP1R7, PPP1R8, PPP1R9A, PPP1R9B, PPP2CA, PPP2CB, PPP2R1A, PPP2R1B, PPP2R2A, PPP2R2B, PPP2R2C, PPP2R2D, PPP2R3A, PPP2R3B, PPP2R5A, PPP2R5B, PPP2R5C, PPP2R5D, PPP2R5E, PPP3CA, PPP3CB, PPP3CC, PPP3R1, PPP4C, PPP4R1, PPP5C, PPP6C, PRAG1, PRKAA1, PRKAA2, PRKACA, PRKACB, PRKACG, PRKCA, PRKCB, PRKCD, PRKCE, PRKCG, PRKCH, PRKCI, PRKCQ, PRKCZ, PRKD1, PRKD2, PRKD3, PRKDC, PRKG1, PRKG2, PRKX, PRP4K, PRPS1, PRPS2, PSKH1, PSKH2, PSPH, PTEN, PTK2, PTK2B, PTK6, PTK7, PTP4A1, PTP4A2, PTP4A3, PTPA, PTPDC1, PTPMT1, PTPN1, PTPN11, PTPN12, PTPN13, PTPN14, PTPN18, PTPN2, PTPN20, PTPN21, PTPN22, PTPN23, PTPN3, PTPN4, PTPN5, PTPN6, PTPN7, PTPN9, PTPRA, PTPRB, PTPRC, PTPRCAP, PTPRD, PTPRE, PTPRF, PTPRG, PTPRH, PTPRJ, PTPRK, PTPRM, PTPRN, PTPRN2, PTPRO, PTPRQ, PTPRR, PTPRS, PTPRT, PTPRU, PTPRZ1, PXK, PXYLP1, RAF1, RBKS, RET, RFK, RIOK1, RIOK2, RIOK3, RIPK1, RIPK2, RIPK3, RIPK4, RNASEL, RNGTT, ROCK1, ROCK2, ROR1, ROR2, ROS1, RPS6KA1, RPS6KA2, RPS6KA3, RPS6KA4, RPS6KA5, RPS6KA6, RPS6KB1, RPS6KB2, RPS6KC1, RPS6KL1, RSKR, RYK, SBF1, SBF2, SBK1, SCYL1, SCYL2, SCYL3, SEPHS2, SGK1, SGK2, SGK3, SGPP1, SIK1, SIK2, SIK3, SIRPA, SIRPB2, SIRPD, SKAP1, SKAP2, SLK, SMG1, SNRK, SPEG, SPHK1, SPHK2, SRC, SRMS, SRPK1, SRPK2, SRPK3, STK10, STK11, STK16, STK17A, STK17B, STK24, STK25, STK26, STK3, STK31, STK32A, STK32B, STK32C, STK33, STK35, STK36, STK38, STK38L, STK39, STK4, STK40, STKLD1, STRADA, STRADB, STYK1, STYX, SYK, SYNJ1, SYNJ2, TAF1, TAOK1, TAOK2, TAOK3, TBCK, TBK1, TEC, TEK, TESK1, TESK2, TEX14, TGFBR1, TGFBR2, TIE1, TJP2, TK2, TLK1, TLK2, TNIK, TNK1, TNK2, TNNI3K, TNS2, TP53RK, TPK1, TPTE, TPTE2, TRIB1, TRIB2, TRIB3, TRIM27, TRIM28, TRIM33, TRIO, TRPM6, TRPM7, TRRAP, TSSK2, TSSK3, TSSK4, TSSK6, TTBK1, TTBK2, TTK, TTN, TWF1, TWF2, TXK, TYK2, TYRO3, UCK1, UCK2, UCKL1, UHMK1, ULK1, ULK2, ULK3, ULK4, VRK1, VRK2, VRK3, WEE1, WHR1, WNK1, WNK2, WNK3, WNK4, XYLB, YES1, ZAP70

Column: elife-19809-fig1-data1.xlsx-Screen_Summary-Hit_list
Genes (165): ABL1, ACP1, ACP6, ACVR1, ACVR1C, ACVR2A, ADCK1, AK1, ALDH18A1, ALPK2, ALPK3, AMHR2, ATR, AURKA, BMPR1B, BRD3, CALM1, CAMK1, CAMKV, CDC25C, CDC42BPA, CDK18, CDKL4, CHKA, CLK2, CMPK1, CSF1R, CSNK1G3, CSNK2A1, CTDSP2, DCLK1, DGKB, DOLPP1, DUSP1, DUSP14, DUSP15, DUSP18, DUSP9, DYRK2, ENPP1, EPHA10, EPHA5, EPHB6, ERBB3, ERN1, EYA1, EYA4, FES, FGFR2, G6PC1, GAK, GRK3, GRK5, HIPK1, HIPK2, HIPK3, HSPB8, HUNK, INPP4B, INPP5D, INPPL1, IPMK, IRAK2, ITK, ITPA, JAK1, KBTBD4, KDR, LCK, LYN, MAGI1, MAP2K3, MAP2K4, MAP3K14, MAP3K4, MAP4K3, MAPK11, MAPK13, MAPK9, MARK2, MAST1, MAST2, MET, MTMR1, MTMR3, MTMR6, MTOR, NEK2, NEK4, NPR2, NRBP1, NRK, OXSR1, PAK6, PBK, PDIK1L, PDPK1, PFKP, PGK1, PHLPP1, PIK3C2B, PIK3C3, PIK3R4, PKDCC, PKM, PKN3, PLK3, PPEF2, PPM1B, PPM1D, PPM1G, PPP1CB, PPP1R15B, PPP1R16B, PPP1R3B, PPP2R5A, PPP2R5C, PPP3CA, PPP3R1, PPP6C, PRKCA, PRKCB, PRKD2, PRKD3, PRKG1, PRPS2, PSKH2, PTP4A2, PTPN3, PTPN7, PTPRN2, PTPRQ, RAF1, RIOK2, RIPK1, ROR1, ROR2, RPS6KA3, SCYL1, SGK3, SIK2, SRC, SRPK1, STK25, STK33, STK35, STK36, TBK1, TEK, TGFBR2, TNNI3K, TRIB1, TRIM27, TRIO, TRRAP, TSSK2, TSSK4, TTK, TXK, UCK1, ULK2, ULK4, WNK1, XYLB, YES1

Column: elife-19809-fig1-data1.xlsx-Screen_Summary-Unnamed_9
Genes (94): ACP2, ACP3, ACVR2B, AKT1, ALPG, ALPL, ALPP, ANKK1, AXL, BPNT2, BUB1, CALM3, CAMK2B, CAMKK2, CASK, CDK18, CDK7, CDK9, DDR1, DGKD, DGKI, DGKZ, DGUOK, EPHB3, EXOSC10, FBP1, FER, IGF2R, INPP5J, IRAK4, ITPKB, LATS1, MAP3K10, MAP3K7, MAPKAPK5, MINK1, MPP2, MTMR2, NADK, NPR1, NTRK2, NUAK1, NUAK2, PAK5, PALD1, PDK3, PDP2, PDXK, PFKFB1, PFKFB2, PFKFB4, PKLR, PNKP, PPM1L, PPP1R16A, PPP1R3D, PPP1R9A, PPP2R2C, PPP2R3B, PRAG1, PRKAA1, PSPH, PTPA, PTPN13, PTPN22, PTPN23, PTPN9, PTPRF, PTPRK, PTPRM, PTPRS, PTPRZ1, RBKS, RFK, RIOK1, RIPK3, RNGTT, ROCK2, RPS6KA4, RPS6KB2, RYK, SBF1, SBF2, SGPP1, SIK1, SPEG, STK17A, TTN, TYK2, TYRO3, UCK2, UHMK1, ULK1, WEE1

Column: elife-19809-fig1-data1.xlsx-Screen_Summary-Validation
Genes (41): ACVR1B, ACVR2A, ADK, ADPGK, ATM, BRD2, BRD4, CDC7, CDKN3, CILP, CSNK1E, DUSP7, ENPP2, EPHA2, FGFRL1, GUCY2F, INPP1, MAPK1, MAPK4, MARK3, MASTL, MELK, MKNK2, MYLK, PANK3, PASK, PDK1, PDK2, PI4K2B, PPFIA1, PPP2CB, RPS6KA6, RPS6KB1, SRPK2, STK11, STYX, TAOK1, TEX14, TRIB2, TRIM28, TWF1
